Paper: PMC11225283
Source: Rummagene, which extracts columns of genes from supplementary tables. Genes are given as human symbols even where the study used another organism, and not in the table's order.

Column: 12890_2024_3130_MOESM1_ESM.docx-0-probes
Genes (45): CD37 MZB1 FCRL4 HAPLN3 FCRL2 CPNE5 P2RX5 CCR8 JAK3 CXCL9 BFSP2 MIXL1 SIRPG MEF2B OR2I1 GPR84 ADAMDEC1 PNOC TNFRSF17 LAG3 POU2AF1 FOXP3 TLR10 CD27 FCRL5 PLA2G2D IL4I1 ZBP1 CCL19 ALPI MYBPC2 DERL3 KLHDC7B TTC24 CD19 CTLA4 IGLL5 ZNF80 IGLL1 CARMIL2 CD79A MMP9 IFNG CXCL13 TIGIT

Column: 12890_2024_3130_MOESM1_ESM.docx-1-gene
Genes (81): ACP5 RBPJ HAVCR2 BST2 PRDX3 CTLA4 ENTPD1 KRT81 TNIP3 CD63 STMN1 FABP5 HLA-DRB5 CD7 CDK2AP2 PARK7 LAYN VCAM1 CTSD ATP6V1C2 TNFRSF9 PSMD4 GALM PHLDA1 RAB27A CKS2 CCL3 CD38 SARDH PSMB3 FASLG DNPH1 TOX ANXA5 LAG3 APOBEC3C CXCR6 COTL1 ISG15 RGS1 HMGN1 CD82 GZMB IDH2 IFNG PTTG1 UBE2L6 ITGAE ITM2A DYNLL1 SIT1 GPR25 MYO7A CD27 IGFLR1 SAMSN1 IFI35 DDIT4 SNAP47 COX5A PSMC3 HLA-DRA SIRPG RGS2 SYNGR2 KRT86 PRDX5 PSMD8 CXCL13 RANBP1 NDFIP2 CCND2 TNFRSF1B TNFRSF18 PDCD1 TPI1 TIGIT PDIA6 SNRPB FKBP1A DUSP4
